Paper: PMC13687195
Gene lists read by software from the paper's tables and supplementary files (Rummagene). Names were converted to human gene symbols, whatever the organism studied; row order is not kept.

Column: MCO2-7-e71078-s001.xlsx-1_DEG_Analysis-Unnamed_0; MCO2-7-e71078-s001.xlsx-2_DEG_Raw_Data-Unnamed_0
Genes (735): ABCF1, ABR, ABRAXAS1, ACOT12, ACOX1, ACSL1, ACTG1, ACTMAP, ADAM9, ADCK2, ADGRF3, ADGRF5, ADIPOR1, ADPRHL1, AGBL5, AGER, AGFG2, AHCY, AHI1, AIDA, AK3, AKR7A2, AKT1S1, ALDH4A1, ALDH8A1, ALG2, ANAPC5, ANKRD13C, ANKRD28, ANKRD31, ANKRD54, ANTXR2, ANXA3, ANXA5, AP2A2, AQP6, ARF1, ARF5, ARFGAP3, ARHGAP28, ARHGAP42, ARHGEF16, ARHGEF5, ARIH1, ARRDC4, ASB13, ASMT, ATF1, ATP5F1E, ATP5MC2, ATP6V0C, ATP8B1, ATXN10, B9D1, BACE2, BAG3, BBOX1, BCAM, BCL2L12, BET1, BROX, BSDC1, BSG, BTBD16, BTBD2, C11orf58, C11orf65, C1orf35, C2orf76, CA4, CABIN1, CADM1, CALML4, CAMSAP2, CAMTA1, CAPN3, CAPN6, CAPNS1, CASKIN2, CASP7, CASP8AP2, CAVIN4, CBR3, CCDC136, CCDC142, CCDC157, CCDC159, CCDC32, CCDC68, CCDC7, CCDC90B, CCNY, CCS, CCT2, CCT7, CD3G, CD81, CD9, CDAN1, CDC123, CDC37, CDKN1B, CDV3, CELSR1, CENPH, CEP192, CFAP36, CFAP43, CFAP70, CFAP91, CHAF1B, CHCHD5, CHD6, CHI3L1, CHID1, CHKA, CHML, CIAO1, CIAO3, CLCF1, CLTA, CNDP2, CNOT8, COG6, COLEC10, COMT, COPRS, CPE, CPSF7, CRADD, CRB3, CREB3L2, CRELD1, CS, CSNK1E, CSNK1G2, CSRNP2, CTSF, CYB5B, CYB5D1, CYFIP1, CYP2D6, CYP2D7, CYSTM1, DCBLD1, DCUN1D2, DDX5, DDX51, DEF8, DEK, DGAT1, DHRS7B, DIP2A, DIPK1B, DNAJA1, DNAJA2, DNAJC13, DNPEP, DPH2, DPP7, DSP, DTYMK, DYNLRB2, E2F3, ECHDC2, EDARADD, EDC3, EEA1, EEF1D, EEF1G, EFHC1, EGFL8, EHD4, EHF, EIF1, EIF4A3, ELAC1, ELAVL1, ELP6, EMC4, EMC6, EMP1, EMP2, ENTPD2, ENTREP1, EPHA10, EPHB3, ERCC1, ERGIC3, ERICH1, ERICH5, ESRRA, ETFBKMT, EXOC5, EZR, FAHD2A, FAHD2B, FAM151B, FAM171B, FAM204A, FAM219B, FAM222B, FAM227A, FAM76B, FBXL6, FBXW9, FDPS, FER1L5, FHIP1B, FICD, FKBP14, FKBP8, FLYWCH2, FOXN3, FRMD3, FURIN, G3BP2, GAA, GAB2, GABARAPL1, GALNT12, GANAB, GDF5, GDI1, GEMIN2, GK3, GLUL, GLYCTK, GMPPB, GNG5, GOLGA8T, GORASP1, GPHRB, GPI, GPM6B, GPT2, GRM7, GRPEL1, GSTT1, GSTZ1, GTPBP6, GUCD1, H1-10, H1-4, H4C11, H4C12, HARS1, HAVCR2, HBE1, HDHD5, HIPK2, HIPK3, HJURP, HK1, HLTF, HMCES, HMGCR, HMGN2, HMGXB3, HOOK2, HORMAD1, HOXA11, HSBP1L1, HSD17B4, HSF1, HSH2D, HSPA1L, HSPA5, ICA1, ID1, IER3IP1, IFT46, IFT52, IKBKB, IL17RB, IL17RC, IL20RB, INCA1, ING3, INTS11, IP6K1, ISG20, ITPA, ITPRIPL2, IVD, KANSL3, KBTBD3, KBTBD7, KCNG2, KCNH4, KCTD19, KDM5C, KIAA0319L, KIF19, KIF4A, KLC1, KLC2, KLHL17, KLHL31, KRTAP11-1, KTN1, L3MBTL3, LACC1, LAMP1, LARS1, LATS1, LCAT, LDHAL6B, LENG8, LHFPL6, LMBRD2, LPCAT4, LRRC42, LSS, LTBR, LTN1, LUZP1, LY6E, MAP2K4, MAP2K7, MAP3K20, MAP7, MAZ, MBLAC1, MCF2L, MCM3AP, MDFI, MDM2, MED19, MED27, MED29, METTL27, MFSD11, MGST1, MISFA, MKLN1, MNMIP1, MOB3A, MORF4L1, MPDU1, MRI1, MRPL13, MRPL51, MRPS11, MST1R, MTA3, MTIF3, MXD4, MYH3, MYL12B, MYPOP, MZF1, NAIF1, NARS1, NBPF11, NCLN, NDRG1, NDUFA11, NECAP1, NECTIN2, NEDD9, NFIB, NINJ2, NIP7, NPTX1, NSUN3, NT5C3A, NUCB1, NUCKS1, NUGGC, NUP50, NUP85, NUP98, NUTF2, OAZ1, ODC1, OR2A42, ORMDL1, OSER1, P2RX2, P2RY11, PABIR1, PAGE1, PAK2, PARK7, PARP12, PATZ1, PCDHA3, PCDHAC2, PCDHGA7, PCDHGC3, PCGF6, PCID2, PDCD4, PDCD6, PDIA4, PDZD7, PEA15, PES1, PEX14, PEX6, PHC2, PHF6, PHGDH, PHLDB3, PHLPP1, PI4KA, PIAS4, PIGL, PIGV, PIK3C3, PIP4P2, PLA2G15, PLAT, PLEKHG6, PLIN5, PLPPR2, PLRG1, PLSCR1, PMF1, PNPLA6, PNPLA8, POLE, POLE3, POLN, POLR1G, POLR2G, POMK, POU5F2, PPARA, PPDPF, PPIF, PPIL2, PPP1R16A, PPP1R26, PPP1R35, PPP6R2, PRDM4, PRICKLE1, PRKACB, PRKCSH, PRKX, PRMT3, PROCR, PRPF40A, PRR14, PRR5L, PSMA7, PSMC4, PSMD9, PSPC1, PTBP1, PTOV1, PTPN9, PTTG1IP, PUM3, PUSL1, PYROXD2, QPCTL, RAB17, RAB30, RAB33B, RAB40AL, RAD54L2, RALY, RANBP10, RAP1A, RBBP4, RBFA, RBM15, RBM15B, RBM28, RBM3, RBX1, RCC2, RELA, RERE, RETSAT, RFC5, RFXAP, RIMOC1, RIPK4, RLIM, RNF133, RNF141, RNF170, RORC, RPAP2, RPAP3, RPH3AL, RPL19, RPL22, RPL28, RPL3, RPL36AL, RPN2, RPS12, RPS15, RPS19, RPS23, RPS9, RPUSD1, RRP7A, RRP8, RUMY1, RYR2, S100A12, SAMD1, SAMD11, SAP18, SCARB2, SCFD1, SCGB2B2, SCTR, SDAD1, SDF2L1, SDHAF4, SDHD, SDR39U1, SEC11C, SEC14L2, SEC61B, SELENOO, SELENOV, SEMA4D, SERHL2, SEZ6, SF3B5, SGK3, SH3BP2, SH3BP4, SH3RF2, SHROOM2, SIK2, SLC10A7, SLC14A2, SLC1A1, SLC25A15, SLC25A28, SLC25A6, SLC26A2, SLC35E1, SLC35E2B, SLC39A4, SLC39A6, SLC41A3, SLC60A1, SLC7A1, SLC7A4, SLFN12L, SMIM14, SMIM20, SMIM26, SNAPC1, SNRNP70, SNU13, SNX33, SOCS4, SORD, SPATA24, SPATA25, SPDL1, SPG11, SPG21, SPINT1, SPNS2, SPPL2B, SRGAP2B, SRP19, SRSF2, SS18, SS18L2, SSR2, SSTR4, ST13, ST3GAL4, STIM2, STX5, SUN2, SUZ12, SVOPL, SYNE4, SYNJ2BP, SYP, SYTL1, TAB2, TAC4, TAF11, TAPT1, TAS2R46, TASP1, TBC1D10A, TBC1D10B, TBC1D15, TCF4, TCF7L2, TCHP, TCTN2, TEFM, TESK2, TET3, TFAP2E, THAP6, THEMIS, THOC6, TIMM13, TINF2, TJAP1, TKT, TLK2, TM2D2, TM4SF1, TM9SF1, TM9SF4, TMCC1, TMCC3, TMED10, TMED3, TMED9, TMEM115, TMEM129, TMEM150C, TMEM179B, TMEM18, TMEM205, TMEM222, TMEM229B, TMEM79, TMEM80, TMEM86A, TMEM98, TMTC2, TMUB1, TMX1, TMX3, TNFRSF19, TOLLIP, TOMM6, TPD52L2, TPGS2, TPI1, TRABD, TRAPPC14, TREML2, TRIM28, TRIM6, TRMT112, TRMT2B, TRNAU1AP, TSG101, TSHZ1, TSPAN3, TSPAN9, TSPO, TST, TSTD1, TTBK2, TTC21A, TTC32, TTC38, TTC9C, TTF2, TTI1, TTLL12, TUBB, TXNDC5, TYK2, TYW3, U2AF1, UBA1, UBA52, UBA6, UBASH3A, UBE2G2, UBE2V1, UBL5, UCKL1, ULK2, UNC45A, UNC5CL, USP10, USP37, USP46, USP54, VAMP1, VASN, VPS37C, VPS50, WDR27, WDR55, WDR6, XPNPEP1, XRCC1, XRRA1, YJU2B, ZBTB32, ZBTB44, ZC3HAV1, ZDHHC18, ZFPL1, ZKSCAN3, ZMIZ2, ZNF18, ZNF202, ZNF26, ZNF282, ZNF3, ZNF324B, ZNF33A, ZNF347, ZNF384, ZNF404, ZNF446, ZNF496, ZNF510, ZNF513, ZNF529, ZNF552, ZNF559, ZNF562, ZNF571, ZNF621, ZNF653, ZNF664, ZNF674, ZNF697, ZNF749, ZNF75D, ZNF784, ZNFX1, ZNG1E, ZSCAN29, ZSCAN31, ZSWIM3, ZSWIM4

Column: MCO2-7-e71078-s001.xlsx-5_DEP_Analysis-Unnamed_0
Genes (224): A1BG, A2M, AASS, ABHD11, ABHD16A, ACACA, ACAT1, ACP1, ACTA1, ACTBL2, ACTR2, ADD3, ADPRS, AGO2, AHNAK, AIFM1, AIMP1, AKAP12, ALB, ALDH6A1, ALG1, AMBP, ANP32B, AOC3, APEX1, APOA1, APOA4, APOD, APRT, ARPC5, ATP13A1, AZU1, C2, C3, CALD1, CAMK2D, CAT, CAV1, CAVIN3, CD2BP2, CD47, CD99, CDS2, CHDH, CHMP3, COASY, COL12A1, COL14A1, COL15A1, COL4A2, COL6A1, COL6A2, COLGALT1, COMMD3, COX5A, CP, CPS1, CRAT, CSRP1, CTSB, CYBRD1, DCN, DCPS, DDOST, DDX5, DDX6, DPT, DPYSL2, DPYSL3, DYNC1I2, EEF1G, EHBP1L1, EIF3E, EIF4A1, EIF4A3, ELANE, EMILIN1, ENDOG, ENTPD8, EPS8L1, ERP44, FAAH, FAF2, FDXR, FKBP1A, FLAD1, FN3KRP, GC, GFM1, GHDC, GLRX, GMPR, GMPR2, GNPDA1, GP2, HACD3, HADHB, HEXA, HNRNPH1, HSD17B10, HSPBP1, IGFBP7, ISCA2, ITGB1, ITGB6, KCNQ5, KNG1, KRT5, LAMC1, LENG9, LGALS1, LMOD1, LOXL1, LPP, LRP1, LRPPRC, LUM, MAP7D1, MCU, MIF, MOGS, MPO, MRPL39, MRPL43, MRPL49, MRPL50, MRPS23, MSN, MTCH2, MYLK, NADK2, NAE1, NCKIPSD, NCLN, NDUFV1, NES, NFIB, NFS1, NIPSNAP2, NOP56, NRP1, NSF, NUDT19, OGN, OTUB1, PACS1, PAFAH1B1, PAFAH1B3, PARP1, PBDC1, PCCA, PCYOX1L, PDE12, PDHA1, PDLIM1, PDPR, PDSS2, PDXP, PHB2, PKN1, PKP4, PLIN3, PMPCB, PMVK, PPA1, PPA2, PPL, PRELP, PSMC2, PSMD11, PTGES2, PTPN23, RARS1, RHOT1, RIOX1, RPN1, RPS24, RTCA, S100A6, SCRIB, SDHA, SEC13, SERPINA1, SERPINA3, SERPINA6, SERPINF1, SERPING1, SF3B3, SHMT1, SLIRP, SOD1, SOD3, STOM, STT3A, SUCLG2, TAP2, TBCC, TBL2, TGFBI, THTPA, TM9SF3, TM9SF4, TMOD1, TOMM70, TRIOBP, TRMT61A, TRNT1, TRUB1, TUFM, TXNRD2, UBE2N, UBR4, UCHL3, USO1, VAPA, VASN, VCL, VIM, VPS18, VPS51, WFS1, XPO1, ZNF185, ZYX

Column: MCO2-7-e71078-s001.xlsx-5_DEP_Analysis-Unnamed_8
Genes (127): AASS, ACAT1, ACP1, ADD1, ADD3, ADPRS, AHNAK, AKAP12, AKAP13, ALDH1B1, ALDH3A2, ALDH6A1, AMBP, ARMCX2, CAMK2D, CAT, CD47, CD99, CHP1, CIAO2A, CMAS, COASY, COLEC12, COMMD3, CPS1, CRAT, CSTF2, CYBRD1, DCTN2, DYNC1I2, EHBP1L1, EIF3E, ENY2, EPS8L1, FAAH, FDXR, FKBP1A, FN3KRP, FUS, GCA, GFM1, GHDC, GLRX, GMPR, GMPR2, HACD3, HADHB, HEXA, HMGN4, HNRNPD, HNRNPH1, HNRNPUL1, HSPBP1, HUWE1, IGFBP7, IRF3, KCNQ5, KIF5B, LASP1, LOXL1, LSS, MAP7D1, MAVS, MCCC2, MCU, MVD, MYH9, NCKIPSD, NCLN, NDUFV1, NFIB, OTUB1, PAFAH1B1, PBDC1, PCBD1, PCCA, PCYOX1L, PDHA1, PDXP, PKN1, PKP4, PLIN3, PMPCB, PNPLA6, PPL, PPP1R21, PPP6R2, PREP, PROS1, PSMC3, RANBP1, RAP2B, REEP5, RHOT1, RIC8A, SCN10A, SEC13, SHMT1, SHTN1, SLAIN2, SLC75A1, SLIRP, SPON1, SPTAN1, SPTBN1, STX16, TAP2, TBL2, TEX264, THTPA, TLE3, TMEM245, TOMM20, TSC22D4, TUFM, UBE2K, UBE2N, UCHL3, UFL1, USP14, VAPA, VASN, VPS18, VPS4A, VPS51, WDR91, XRCC1

Column: MCO2-7-e71078-s001.xlsx-5_DEP_Analysis-Unnamed_16; MCO2-7-e71078-s001.xlsx-6_DEP_Raw_Data-Unnamed_0
Genes (71): AASS, ACAT1, ACP1, ADD3, ADPRS, AHNAK, AKAP12, ALDH6A1, AMBP, CAMK2D, CAT, CD47, CD99, COASY, COMMD3, CPS1, CRAT, CYBRD1, DYNC1I2, EHBP1L1, EIF3E, EPS8L1, FAAH, FDXR, FKBP1A, FN3KRP, GFM1, GHDC, GLRX, GMPR, GMPR2, HACD3, HADHB, HEXA, HNRNPH1, HSPBP1, IGFBP7, KCNQ5, LOXL1, MAP7D1, MCU, NCKIPSD, NCLN, NDUFV1, NFIB, OTUB1, PAFAH1B1, PBDC1, PCCA, PCYOX1L, PDHA1, PDXP, PKN1, PKP4, PLIN3, PMPCB, PPL, RHOT1, SEC13, SHMT1, SLIRP, TAP2, TBL2, THTPA, TUFM, UBE2N, UCHL3, VAPA, VASN, VPS18, VPS51
